Paper: PMC10525668
Source: Rummagene, which extracts columns of genes from supplementary tables. Genes are given as human symbols even where the study used another organism, and not in the table's order.

Column: biomedicines-11-02394.nxml--Cytokine_Chemokine
Caption: A Bio-Plex Pro™ Human Cytokine 27-plex Assay (Bio-Rad, Hercules, CA, USA) (**Table 1**)  Cytokines/chemokines—systemic and CNS actionsb-FGFEotaxinG-CSFGM-CSFIFN-γIL-10IL-12 (p70)IL-13IL-15IL-17AIL-1βIL-1RAIL-2IL-4IL-5IL-6IL-7IL-8IL-9IP-10MCP-1MIP-1αMIP-1βPDGF-BBRANTESTNF-αVEGF
Genes (14): IL10, IL13, CXCL10, IL2, IL9, VEGFA, IL6, IL15, IL17A, CCL5, IL7, IL5, IL4, CCL2
